Gene lists read by software from the paper's tables and supplementary files (Rummagene). Names were converted to human gene symbols, whatever the organism studied; row order is not kept.

Genes (2354): KCNMB1, RGS10, GAB3, POU2F2, ZBTB47, PCCA, CST3, NUTF2, SNRPA, POLR2L, ARMCX3, TMEM71, HELZ, ABHD3, CLMN, USP53, STK38L, CLIC1, TIMCC, SS18, TNIK, GPR160, UST, PSD3, DDIAS, SLC41A2, ARPC5L, ARIH2, RTCB, DENND2B, TNFAIP6, ZNF428, C1orf54, PRP4K, CD300LF, ZNF117, GCHFR, B3GALNT1, SENP6, RELCH, XXYLT1, PPIB, SLC49A4, FUS, SEH1L, INAVA, IKBIP, ELOVL1, NFIA, INPP5D, GNG2, MT1F, LITAF, C10orf95, SERINC5, CD180, RAPH1, ITGA9, MTA2, SMAD7, P2RY6, AGTPBP1, FAM107B, YTHDC2, LGMN, ATP6V1H, HECTD2, RGL1, MMP24OS, AVPI1, RAB39A, VNN2, CRIP1, PILRB, ACTR1B, FMNL3, CEP170, CCRL2, NDRG2, PLXNC1, ABCD1, CD93, IL1RN, EIF2S1, GLIS2, MYZAP, MBD4, NIPSNAP3A, P3H2, RMND5A, LMO2, CTDSPL2, EPHX1, AIG1, ZNF827, SLC35D2, CERS6, EZR, GIMAP4, PXDC1, PCED1B, LAMP2, THUMPD3, ITGB3, CD163L1, ACTR2, MT-CO3, ERCC1, CDC42EP1, PLPP3, PHGDH, FUBP1, SEPTIN11, IL1RAP, TRPM2, LGALS8, ARHGEF1, CLN6, ISCU, ADCY3, CEACAM3, POP5, TMC8, LAPTM4B, FOXRED2, CCDC85B, NUDT5, ZNF512, RAB4A, BRWD3, TOP1MT, EPHB2, EXOC3, TUBB2A, VPS36, IGFBP2, S1PR2, IKZF2, DUSP12, ADAP2, NIBAN2, CAMK1, MIDEAS, FN1, SLC23A2, EMP2, INTS1, THOP1, SH2B3, LNPEP, ARPC1A, SIRPB1, ATF5, ZNF146, ABHD15, FAM13A, TMEM205, LRRC8C, GABPA, EDA, LCLAT1, RGS18, TEP1, TMEM165, LSM6, RMDN3, CCR2, HIPK1, PCBP4, NMB, RBMX, GIT2, STK39, ACVR1B, AHDC1, ZNF219, SLC25A39, SUGP2, VCL, SERINC2, IL4I1, TIMM23, GM2A, TMEM37, ARFIP1, FDX1, PIM1, FKBP1B, FCGBP, FILIP1L, TRPM4, AK1, CREM, EIF1B, TUBA1A, CES2, LILRB2, TEX264, ZNF512B, ANKS1A, ITGB1, TMEM50B, WDFY3, METTL26, GPR35, ASCC2, NLRP3, LATS1, RNF144B, PLAGL1, SLC16A1, CCT3, TREM1, EGR2, ABCF2, CLEC5A, GZF1, HERC2, PAPSS1, ACP3, AHR, INHBA, JOSD2, FRMD4A, AGRN, MYO1G, SH3GLB2, ST6GAL1, SGPL1, COMMD8, RBM38, BAZ2B, KPNA3, DGCR8, ARHGAP27, CLDN1, ASIC1, AXL, KDM3A, MOB1B, CALHM6, NAA10, HSPA5, GTF2A2, KMT5A, ARG2, ITM2B, LIMA1, PGAP6, ANO10, KLF3, NDUFA8, SLC25A19, IAH1, BCL6, RP2, MRO, ARFGAP2, EEFSEC, BECN1, KRAS, ANXA4, CD48, STARD7, CRACDL, EGR1, CEBPD, PEAK3, ZNF613, MDM4, PPP1R18, SQSTM1, MAP4K5, SOCS1, DYNLRB1, SCRN1, SPN, FHL3, SOCS3, BRI3BP, LIMK1, USP9Y, NDUFV3, PRKCB, FIBP, MOCS2, ETNK1, MT2A, PTMS, EXT1, ADORA3, BZW1, TBCD, DRAP1, CHCHD7, ATP6V0B, NT5C, TRIB2, DHRSX, VSIR, BNC2, GMIP, KIF13B, OSTF1, SLC7A5, PHKB, AUP1, NICOL1, JMJD8, CKLF, ESR1, C1orf216, RHOG, SESN1, PPDPF, CST7, CDC123, SPSB1, DELE1, LY86, FZD5, PRAG1, PTPRE, RASGRP1, FYTTD1, CLIP2, SHLD2, CCDC117, PURB, CTNS, MILR1, PDSS1, AQP3, SH3BGRL3, MT1H, TIMM8B, ASPSCR1, HTRA1, APEX1, ZSCAN26, CLECL1, CSTF3, IRF2, MREG, HOXB6, HEXA, TMEM140, UCP2, KLHL21, SPATS2L, WDFY4, DUSP23, RNF149, ARL4C, NCEH1, CCDC47, TBC1D2B, PPARD, GNB4, YWHAH, PSAP, IL17RB, NSD1, PSMC5, DLG4, TNFRSF11A, C5AR1, PHC2, FRRS1, CORO7, MALT1, PPCDC, MYH9, NRGN, CDKN2D, PIK3R2, FNBP1, ZFYVE9, CD276, SLAMF1, NME1, TP53, PGK1, BPNT2, PYCARD, SERPINB6, TREM2, PRKAR1A, MPC2, HMGN4, PTPN6, RAB27A, ANKFY1, ALAS1, IRF8, CCT2, MBTPS1, VDR, SH3BP2, FAM53B, TMSB10, DOCK10, THBD, NBL1, RPN2, ARHGAP10, TNF, SNX9, NFE2L2, WDR1, TMEM106A, TMEM184B, CISD3, CRYBB1, HSDL2, MUS81, KLF10, LRFN3, GPX7, B2M, UBE2A, ABCB4, SRXN1, DERA, MARCO, NOP2, PALD1, SEPTIN2, EMB, SLC28A3, DENND11, ANKRD28, MAML3, PDGFB, LHFPL2, NUCB1, ILK, VAT1, TSPAN32, PIP5K1C, MSR1, SVBP, STK32B, TIPE2, ITGAX, ZFHX2, CCL2, RNASE1, HRH1, PTAFR, MMP2, TCF4, CGAS, CXCR4, SP140, MVP, YIF1B, ZFP36, ADD1, UBE2K, IGFLR1, NCOA3, CD86, TNFSF13, FLNB, DEDD, ANKRD33B, RCN3, SENP3, ITPRIPL1, MCRIP1, PYGL, CERT1, FNBP1L, LAT2, PTGFRN, SULF2, CPVL, GLIPR2, NHERF1, GLO1, PIK3CG, WDR86, SPECC1L, RBM25, PIGR, MPI, PBX2, HS3ST2, IGSF6, ULK3, ATP13A3, PLD2, SAE1, FEZ2, MAPK12, IL3RA, CYRIB, EMC10, TAS2R14, SPINT1, STAC3, GAS6, ARHGEF16, SDC3, AMPD3, VPS72, RGS14, PLBD1, CD80, NUDT3, CRIM1, VWA1, MAPK13, DIMT1, ABCC5, VEGFB, LSS, RAB31, TMEM9B, TRMT61B, NDUFA9, TIMP1, MYL6, TMEM26, F13A1, BTG1, ATP11C, PFN1, PTGIR, COQ2, CD81, CD28, NAGA, UEVLD, TBC1D12, TMEM87B, CAPN1, C1QB, ABHD14A, CRYL1, PDCD6, EVA1B, HELQ, BMPR2, DEGS1, SLC25A11, DDHD2, EFTUD2, ABI2, HERPUD1, PRKCA, PKIA, ADCY4, SPINDOC, ECHDC2, PLEKHG2, ARMC6, SRGAP1, SEC24D, CBR3, MLKL, TUBGCP2, REV1, LPCAT2, MPP1, PHLDA3, DNMT1, CAP1, CLEC6A, SLC16A3, SMPDL3A, RNF138, KCNAB1, TRIM58, GLYCTK, GASK1A, MERTK, MMP14, CD151, ST8SIA4, P3H1, FTL, APEH, PSMD4, RNF19B, BYSL, LY75, HES1, BID, CLEC11A, IDH3G, XYLT1, PTOV1, CDC27, NUDCD2, MRC2, LAPTM5, ERCC2, CA2, WIZ, C1orf162, KLF4, SLC37A4, HCST, CNN2, PHF11, NT5DC2, TAX1BP3, F11R, DEPDC5, ATP6AP1, ZNF580, INA, RAC1, MANF, TK2, CCDC102A, SMIM7, SEPTIN8, MYO15B, NDST1, CSF1, PRDX3, CBFB, TRAF3IP3, ZCCHC24, ABHD12, FZD2, VARS1, BHLHE41, GABRB2, FAM241A, IL31RA, DTD1, STAU2, SLC39A11, AIMP2, DAPK1, TTC7A, LRRK2, SPG21, ALDH16A1, PGD, FLNA, PRAM1, LAMTOR2, KCTD5, CACNA2D4, GSDMD, BIVM, PPP4C, NDE1, SHISA5, PPP1R14B, HSP90AB1, NEMF, RNF208, SNRPD1, BIN2, KHDRBS2, TMC6, TRIB1, GPS2, TDRKH, RAB29, TOMM40L, SLC11A1, UBE2V1, PFDN1, VIM, COPS7A, CDK6, PDPN, TARBP1, MXD4, WWP1, SUN2, TRA2B, MEST, SYMPK, FAH, ATRN, KCTD9, MYO18A, FMNL1, KCTD17, TUBA1C, RAP2A, SCAMP2, PRDX2, HPGDS, PRNP, LRP10, HK1, PLPP4, ADAM28, ENTPD1, PHACTR1, MEIKIN, EIF3J, LRRC25, C11orf21, UNC45A, TMA7, MPDU1, NQO2, SOD2, SEMA4C, UBA6, MSN, SEPHS1, GRN, DOCK7, RAP1GDS1, CCAR2, EFCAB14, BHLHE40, RTN1, TRPV2, TMEM163, PSMC4, HEXB, TRIM13, ACSL1, ABCA1, INSR, ARID1A, TPP2, EHBP1L1, C6orf62, CPM, ECI2, ADORA2B, MICAL2, PGM5, EFHD2, MMD, P2RY8, RETREG1, BMP2K, LPXN, RNASEH2C, UBXN11, SMDT1, FNTA, LDHB, STEAP3, NUP88, DEPDC7, ARPIN, RNF141, TNFRSF21, P2RY11, GSTM3, ATP5F1D, COXFA4, AIM2, BLTP2, SIGLEC11, TM9SF3, DNAJC5B, FN3K, SEMA3C, CDIP1, TMEM14C, NME3, FMN1, SLC41A1, OSCAR, ARHGEF3, CPT1A, HSPD1, IDH3B, ETV6, CLEC4E, RAP1A, SMU1, RAB23, UQCRQ, PGM2, EMP3, CORO1A, PPARG, LTBR, FAABTP, CELSR2, DPM2, RAB37, MT1X, GIMAP8, PTPA, CYBB, HSP90AA1, GPR34, ANKH, CFB, CASD1, ADCY7, GTF2I, CTSD, LGI2, HNRNPH2, PAIP2, PPP3CA, PTRHD1, MIMS2, HNRNPA3, DHRS9, RETN, APOL1, UCKL1, NDUFB8, SLC43A2, DIP2A, MEF2A, TPD52, MGLL, RAB34, CFLAR, HSPA6, GFRA2, TIMM50, SOAT1, SH3RF1, LRRK1, PDE1B, BCCIP, AHRR, SEMA6B, CDK2AP1, ILF3, YWHAG, SGSH, CLOCK, ITGA4, ZNF768, BBC3, TXNRD3, DUSP5, ADAM10, KIAA1549, UTS2, MATCAP1, NOTCH2, HIC1, PDGFA, RHOB, SELENOT, NOL4L, PLEK, NFKBIA, ACOT11, ENPP4, GRINA, ATP2A3, C1S, PSME3, SKIL, MTRF1, RGS1, GPAA1, SMOX, SNX7, UTP11, CRELD2, IFFO2, CMTM3, TGFBI, FRY, BLNK, TBC1D9B, GYPC, MIF4GD, SLC38A7, COPS5, ARHGAP45, ATP6V0C, PCDH12, UQCC5, RRAS, MT-CO2, MGAT5, SERP1, PDIA3, TLR1, MEF2C, DPCD, THOC6, COPS9, TFDP1, SELENOP, LRP5, ADAMTSL4, MTHFD1L, ACOT9, ZNF710, SIGLEC12, ATXN10, CD82, SH3PXD2B, SLC24A4, HSPA8, MEFV, GAL3ST4, SLC2A13, HNRNPM, OTULINL, UQCR10, ADCY6, TOMM34, AMPD2, PSMB6, CYCS, SCAP, ARPC1B, LIPN, RHOBTB3, SHPK, FMNL2, ADPGK, FGD2, ADAM8, OCIAD2, CLIP4, FOXP1, MYCBP, IL6R, PLIN3, MMP15, AKR1C3, IFNGR1, FCER1A, ADGRE2, ICAM3, ERF, SLC35F2, TWF2, SLC12A2, PGLS, ITPRIPL2, CARD11, GJB2, MAT2A, DBNDD2, TMEM141, BANF1, DTNA, SYNGR2, DOCK4, AP2S1, RGMB, BTBD1, DMXL2, FBN2, SNTB1, RESF1, INPPL1, TWF1, MAX, SDF2L1, HNRNPA2B1, ADIPOR1, CSF2RA, SAMHD1, DENND2D, SUSD1, ANOS1, NFE2L1, CSTA, MID1IP1, GNG10, EDEM2, ADGRG5, TNRC18, RAB7B, CNOT7, CKAP2, CAPZA2, MCEMP1, WIPI1, NPC1, PEA15, CEACAM1, ZSCAN9, MYL12B, SAMD8, UNC5B, C6orf120, ZC3HAV1, ABCC4, ZNRF1, SLC25A4, FHOD1, SASH1, TNS1, RUNX2, IMPA2, PPM1G, ZMPSTE24, TMTC1, SNX8, UBA1, TSKU, PLAC8, PPIG, CXCL5, TPD52L2, ECM1, LACC1, SRM, FPR3, TLR6, C3, PLPPR2, BTG2, SDC4, KRCC1, BCL2, CXXC5, HPSE, NAXE, INKA2, HK2, MT-CYB, MOB1A, BST1, CHDH, AP2A2, TLR7, UTRN, RAB5C, SFPQ, SLC45A3, NIPSNAP2, ATP5F1A, RCBTB2, MCCC2, PRUNE2, ALDH1L2, TCEAL4, PHTF1, TFPI, EPB41L2, EGR3, GNG12, GSS, SLAMF7, TOP1, AGPAT5, CD9, CSNK1E, DAGLB, SYAP1, ZNF780A, GBA2, ADAP1, PROCR, CFP, EPN1, ZNF641, SCNM1, PLA2G7, HDAC1, SGPP1, ABCG2, TMEM236, PTTG1IP, DTX3L, LSM1, CAPZB, CLCN4, ZKSCAN4, ADGRG6, FKBP3, MRAS, ARHGEF6, NSUN5, TBC1D16, NEDD4L, JAKMIP2, TIMMDC1, SMURF2, DDX21, IFNGR2, SPINT2, PIGN, ITGB2, SLC5A3, KLHL9, CSK, GFUS, MT-ND1, CHORDC1, POMGNT1, NDUFAF8, DYSF, MCM4, FPR2, SLC44A1, CCPG1, COPS6, S100B, MIOS, NBEAL2, NDUFC2, CXCL3, ATP6V1A, CPED1, EWSR1, PIGO, TNNT1, RASGRP3, AGAP2, SPATS2, RRP15, KDM2B, CTNND1, CYP27A1, MB21D2, ZHX1, IGLON5, TNFRSF1A, PPHLN1, LGALS3, PRDX4, PLB1, GAPVD1, CALM3, ZNF672, RNF125, UBAC1, CASTOR2, MYL6B, GBA1, DENND1A, TRPT1, TRAK1, GAS7, SIPA1, DAB2, CNOT8, GNPNAT1, E2F4, SLC29A3, VASH1, SLC9A9, SH3TC1, EGLN3, TSPAN31, AKIRIN1, MEGF9, GNA15, LPAR6, RUNX3, ARHGAP35, CHST11, TMEM69, PTEN, SRF, IDH2, LILRA2, R3HDM4, MED30, SLC25A13, ALOX5, NAV1, HTATIP2, WAPL, GIMAP7, GMFG, ATP5MC3, ACTB, GIMAP2, SCN4B, FBXL5, TOMM22, ACADVL, FAM124A, NOTCH3, DCTPP1, SCO2, ARHGAP5, CFL1, SHKBP1, EAF1, LUC7L3, BIRC7, SERPINE1, JUP, ARHGAP9, BAIAP2, PLD4, AP2M1, BASP1, PPM1M, SIRT2, PCSK7, YWHAE, FYN, ZNF33A, PAK1, EEPD1, FZD3, BIRC6, KATNBL1, CDC42EP3, CD44, RHOBTB1, CDK9, GPD2, RRAGD, SDCBP, ACER3, DDX39A, MS4A14, HTRA4, ASPH, ST3GAL6, APPL2, ANTKMT, PECR, TSPAN4, MDM2, GPD1L, CTSH, OST4, ACP5, WASHC3, AKR1B1, PLEKHA7, SNX5, ANKRD52, CD68, PRKAG1, SPRED1, CSTB, ELL2, ALOX15B, COX20, IL27RA, ADD3, TMEM39B, FRMD4B, KCNE3, CABLES1, ATP6V0D2, CCND1, ADGRE5, CP, FAM20A, FNDC3A, TMEM86A, GPR3, EPS8, EIF4E2, ARL4A, PLTP, UBE2N, CAPZA1, SEC22B, HSP90B1, TLR8, CIRBP, IGSF21, APRT, BCL2A1, AGPAT1, ADGRE3, GOLIM4, AKAP10, C21orf91, CCDC88B, PCDHGC3, PGGT1B, CSNK2B, TNFAIP2, DOK2, SLC4A7, BAG2, HVCN1, PWWP3A, TBC1D4, HNMT, EIF4E, SPARC, DUSP10, KLHDC3, MYO5A, UROS, COMMD10, SLC12A9, OLFML3, DFFB, KRT10, ARHGDIB, CBFA2T3, TYMP, SPPL2A, CRTAM, PHLDA1, ACTG1, GRK2, GARRE1, SNX13, EPS15, IL6, C19orf38, TSPAN33, BCKDK, TESC, ISYNA1, ITGAL, PLCB2, OSGIN2, DOCK1, SLC35B1, SLCO2B1, ATP6V0E1, RB1, ETV5, PIP4K2A, PLCG1, SSH1, TEPSIN, SNX11, PTPRJ, ADGRA3, FNDC3B, VBP1, SKIC8, CPSF6, RC3H2, RBM28, APOE, LRG1, PIK3R1, P2RX7, FSCN1, CLTA, RASAL3, ZNF121, TRIM44, PCDHGB7, CPT1B, PDHA1, GRK6, SF3B4, HDAC3, COL23A1, KDM7A, TSPAN15, LRRC32, TMEM176B, TMEM51, SLC36A1, PRRC2A, TBXAS1, HK3, GNAI2, LCP2, ARHGEF40, ADAM15, FAM20C, PGCKA1, SRSF2, SMIM15, PDLIM2, METTL9, TSHZ3, SGK1, DHCR24, BUD23, ADAM19, SIRPB2, RBPJ, CRK, RFLNB, MT-ND5, CDC42SE1, FTH1, SACM1L, ASAP1, SLC39A1, WDR54, STX6, ERAL1, MVB12B, PON2, DEPTOR, SECTM1, DNAJB11, UTF1, CX3CR1, DCPH1, ANKRD22, UQCRB, CDH23, ASL, IL17RA, BLTP3A, SRD5A3, CD37, CMTM1, LGALS1, BLVRB, CDK16, MACROH2A2, GAREM2, GPR183, ITGB8, COL6A1, PSMD1, SFMBT2, CHMP2A, AKT1, TRIM14, PCDHGA12, GDF11, NCF2, TYK2, HCLS1, LBH, CYTH3, RNF13, IGF1R, ATRX, UBE2D1, LSP1, ZNF462, RAB32, GIMAP6, BRI3, DIS3L2, PLEK2, BORCS7, MGST1, MOB3A, TCF12, PLAU, RNF7, FES, SEPTIN6, NDRG1, IGFBP7, FXYD2, ITGAV, ERO1A, ACOT13, DNAJB6, EEF2K, GADD45GIP1, OAZ2, EPHA2, RNF166, SLC7A8, ABHD5, GNS, EVL, FGD5, DLGAP3, JPT1, SLC9A1, SLC7A11, GNB1, TRA2A, CYP1B1, DISC1, STOML2, ARHGDIA, MT1G, NPDC1, DPY19L3, ENTR1, CCDC88C, SERPINA1, ME2, FUT8, BORCS8, ZNF703, CEBPB, GFOD1, LDLR, TGM2, SMAGP, TMX2, SOCS6, IL13RA1, TCN2, IFNAR2, TMIGD3, TASL, POLR2H, KIF23, NELFCD, SEPTIN10, TAPBP, TASOR, DENR, RASA1, PAOX, COX6B1, WBP2, FKTN, PRMT2, MFSD12, PLA2G15, OTUD6B, ATP6V1B2, HNRNPL, LIN7A, CYTL1, GPNMB, ZCCHC2, NCF4, PRKDC, KCTD12, JARID2, MBNL1, CNBP, ABRACL, ALK, WDR11, TCTA, GNL3L, PTGER2, STARD9, CANX, PTPRO, PRPF19, PELI2, SMIM1, CDC37, RHOA, TIGAR, CTBS, SUB1, RASSF4, CALHM2, SLC1A3, SERPINB9, CD226, TBCB, PACSIN2, PTGS1, CPAMD8, ARHGAP31, PTPN7, IFITM2, SULT1C2, TUBA4A, ENO1, SDSL, GADD45G, FAM135A, CXCL2, BAK1, B3GNT5, SPCS3, MANBA, PDHB, PARVG, NFATC2, WARS1, CISD2, TXNDC17, PIK3C2B, PPIL1, PPP2R2A, IP6K2, TSPAN14, G6PC3, MFSD1, SET, FBP1, PDCD1LG2, FUCA1, CCDC97, NOTCH1, PPP2R1B, TGFBR2, AK4, EREG, MOB4, TADA3, REPS2, AGAP1, RNF170, SCAND1, OGA, DOCK6, SLC43A1, ABR, LTBP2, RNF135, ARL6IP4, PKIB, TUT4, SH3BP1, PRMT1, POMT1, CKAP4, RRP7A, HGH1, SRSF3, TRIM47, ALOX5AP, XRN2, SP100, MARCKS, PRPF38B, IRAG2, CD74, STK11IP, CERK, TMOD2, CHKB, FASTKD4, PPP6R1, SLC43A3, ACY1, FXYD5, ABHD8, CIDEB, NOP16, SLC25A5, MAP3K13, PLEKHO2, CCT6A, OGFRL1, SH3PXD2A, ASF1A, FAS, AKNA, FZD1, NUDT14, MPP7, SELENOO, PIK3R3, MAP4K2, FOS, MTSS1, TUFM, DCAF12, TMEM150A, ZFTA, ATP2A2, PDIA6, ADAM9, FLT1, MAP3K7CL, CORO1B, CYB5A, RAB13, PILRA, HS3ST1, ORMDL2, DVL3, APOC2, CADM1, RNH1, LYZ, GALM, ZNF561, KTN1, CD300A, SLC46A1, DNM2, SHISAL2A, CCR6, AGTRAP, FCAR, SEMA4D, CMIP, ZDHHC2, FGR, DDX5, IL1B, ENDOG, IL1R1, MKNK1, STYX, LLGL2, CHIT1, HIVEP3, EBPL, TMEM184C, EVI2B, ADAMDEC1, RGL2, B3GNT7, ARAP3, NFE2, ATP13A1, ATOX1, STT3A, NME2, PSMA2, GSDME, EBI3, ALDH2, RFXANK, BTBD3, SEC63, UBASH3B, CDKN1A, CCL18, KEL, BIRC2, PIPOX, CDT1, EIF6, EOGT, COMMD7, NR4A1, C2orf68, SCYL2, CCDC50, PUS7, ZNF22, IFITM3, ATP5MK, PHTF2, ATP5PB, KANK1, FCGR2A, VHL, ANKRD13D, CLIC2, SERPINB1, NOP10, PITPNM1, PTDSS1, TXNRD1, SCARB2, OPTN, CYBA, CALR, WNT5A, EMC8, RTN4R, ETS1, PUF60, PITPNM2, TOM1L1, CDA, PARP8, MGAT1, ALDH1A1, RNASE6, JPH4, RBM23, TATDN2, HNRNPU, FGL2, ZNF362, NF1, CSTPP1, GTF3C6, FOSL1, SNX10, CCDC69, AMD1, BST2, S100A9, JAG1, ABI3, HEATR3, PIH1D1, GAMT, TRMT10B, SH3BP5, DUSP6, DUSP8, NOP56, SEMA3A, CALM2, ZNF385A, LPL, PDE3B, LGALS2, ACBD6, LMTK1, ARHGAP18, DNPH1, XKR6, PPP1R8, NDST2, MAN2B1, LILRB4, PPP2R5B, CYC1, TGFB1, PARVB, GOT2, PAK2, BABAM1, GIPC1, COL14A1, ATP10A, ELAC2, GLUD1, PRKACB, SCPEP1, GPS1, DNAJA1, GLCCI1, NUP42, STMN1, ASAH1, ITGB7, TSLIG3B, PLOD2, IRS2, CCN3, RSRP1, RPAP2, CCL5, PIK3R5, CNP, DDIT3, TRABD, ATG4C, N4BP2, PRR5L, PPIC, IRF7, DNASE2, ARLN, KCNJ5, HGSNAT, DPEP2, PRPS1, BBX, GPR162, SCD5, SWAP70, QPCT, SMARCD2, SLC7A6, MOV10, PMP22, CTTNBP2NL, TSEN15, SERPINB8, ABCA6, CFD, WAS, TRPS1, PTPRM, HHEX, ARID3B, ARPC2, HADH, SLC12A4, IFI35, DDX54, GPX3, ZNF280D, LTC4S, FCGRT, VASP, CCDC112, IFNLR1, ECE1, TRIM36, SYTL3, FAM216A, ARMC1, LMBR1L, TMX3, VAV1, CHST15, IGF1, STAB1, IL2RG, CISD1, ARPP19, GPR65, NUPR1, HNRNPLL, PLXDC2, CH25H, MAPKAPK2, SPHK1, KCNC3, HYOU1, FURIN, B4GALT5, FAM168A, NCOA5, BAG3, SLC75A1, DMAP1, PDZD11, CAST, GRAMD4, ARF5, SGSM2, IDH1, CD52, VMA21, GPR132, SLC16A6, SURF4, GMFB, MARCKSL1, RNASET2, LDLRAD4, PSME4, S100A10, BCOR, MICOS10, MED21, VGLL4, AHNAK, TRMT2B, TNFRSF12A, CD300E, EVC, IGFBP4, RUSF1, LARS1, CDCP1, MT-ND4L, CYP2S1, PAPSS2, CASKIN2, SLC2A6, PTPN9, DPY19L1, EIF2AK2, ATP8B4, MPRIP, UBP1, NPL, SAMSN1, KCTD20, RAB14, CPD, DBNL, RHOH, SLC2A3, ENPP2, IER3, GGA2, NRG1, DSE, GLT1D1, NIPA2, PHLDB1, BIN1, ADA2, CSF2RB, EIF4G2, NFAM1, TP53I13, NARF, SRSF9, SPATA20, SLC35H1, GPRIN3, COMT, VCAN, QKI, NINJ1, MFSD2A, GPX4, DSTN, WDR46, GCA, MGST2, C3AR1, MYL12A, KIF1B, YES1, AMACR, PAQR7, PELI1, DAAM1, AHSA1, CDR2L, CR1, CTTNBP2, GAPT, C1QC, TNFRSF14, MGAT4A, ACAT1, ICE2, GPRC5B, ZNF780B, STK11, ZNF618, RAB35, DUSP14, TIMM13, ZNF148, LSM10, DCAF6, SDCCAG8, GPR84, CLEC4D, FOLR2, RRP36, SMAD4, TRPV4, MACF1, SNX6, RGCC, SOCS2, CD109, METTL27, KMO, CRTAP, COPE, ATP5F1B, FXYD6, CYB5R3, EPSTI1, LTV1, HNRNPR, ARF6, KCNK6, PHLDA2, TMEM169, MAPK1IP1L, UQCC2, ATP8B1, RGS19, ALG13, F3, PDK3, P2RX5, PKD2, MACC1, RUFY4, HDAC10, ICA1, HSPH1, DMAC1, ROMO1, FCHO2, DYNLT5, NCKAP5, TMEM176A, LPCAT1, PLEKHG5, GPATCH4, METRN, RAB3IL1, UBE2Q2, SRA1, SH3KBP1, PPP1R12C, KCNJ2, RUBCNL, COTL1, YEATS2, HBEGF, TASOR2, ALG2, AP1B1, PA2G4, RASSF3, TBC1D14, SUFU, ZNF33B, PID1, ANKRD40, PDIA4, NRP1, TM2D2, SPECC1, CYSTM1, LUZP1, PKDCC, PRPF38A, C19orf53, AIF1, TTLL4, CDK18, EMP1, ATXN1, MITF, PARP1, VSIG4, SCARF1, AKAP6, PRR14, ASRGL1, KIF3C, TMEM35B, PLCB3, DCSTAMP, TRPC4AP, SNX2, CSRP1, CCL23, RHOC, CD55, NCOR2, MED25, GALK1, CXCL16, DEF6, LTA4H, SSR1, IRF5, COX16, ATP10D, RAB3D, WWC2, MCRS1, TGFBR1, CYP3A5, ENGASE, MIF, PDK4, POR, PPP1CA, PRKCZ, ELMO1, ZYX, CYSLTR1, THBS1, PSMB10, GYS1, CACNB3, BAG5, PYURF, SLC22A15, PGBD1, PWWP2A, SAT1, LILRA5, NSMF, MAPRE1, CUEDC2, VNN1, ST14, MYO1D, MS4A6A, TMEM200A, LRRC8D, LAP3, ELAVL4, TBC1D2, VAV3, CYTH4, SLC33A2, SYDE1, NME4, CPEB3, MOB3B, SMARCD1, DNM1L, HNRNPD, TCP11L1, DGKZ, TGOLN2, INTS11, ARSB, MSC, SLC31A1, GLIPR1, CD83, SSBP3, LYVE1, SLC26A11, GATM, KCTD10, RASSF2, GSN, IRF2BP2, MSANTD2, SLC35B4, ALCAM, TMEM123, KCNK13, LRPAP1, TFRC, NECTIN2, NUCLEOLIN, PRDM1, PRKAR2B, IFI44, STK10, S1PR1, RFX5, NUDT22, RUBCN, GCNT1, WDR77, TMEM38B, TBC1D22A, CHI3L1, POLD4, APAF1, P2RY2, VEZF1, SFT2D1, TNNI3, BAZ1A, A2M, ERRFI1, ACKR3, HSBP1, ANPEP, DDR1, OLFM1, PPIA, ORAI1, TPM4, TCEAL3, RAB11FIP4, NCKAP5L, ARHGAP4, SOCS4, RAB20, MPEG1, KLF2, EMC9, PNPO, ARPC4, SEC23B, TMBIM6, SERPING1, ME1, C1QBP, DPH6, CD274, PRR5, CLEC12A, RTN3, BRPF3, RPN1, ESRRA, TTYH3, NCK1, YWHAB, PREX1, RNFT1, NACC1, TEFM, RUNX1, NADK, LAIR1, ANKRD12, MAP2K1, ATP1B1, CD1D, XRCC5, IL7R, AQP9, DST, ITM2C, TMEM65, SPRY2, TMEM266, SMARCA4, SASH3, SLC16A10, COLEC12, S100A6, ITGAM, SLC40A1, NDUFB9, APEX2, PHF6, PPP6R2, MXRA7, APLP2, RND3, CTSS, IRAK3, AGPS, DENND3, SNX17, PVALB, SPRED2, GPC2, IVD, CYFIP1, DUSP7, CIMAP1B, ACTA2, CSF1R, PHACTR2, BRAT1, TM6SF1, GPALPP1, POLR3H, SACS, CLPB, SPP1, CAT, SMARCD3, IFITM10, CSNK1A1, TRAPPC1, ENG, MTFR1, SH3GL1, KCNJ15, ACO1, ITGB5, CARD9, EID1, COX7B, FUCA2, ZSWIM6, ID2, SPARCL1, SMIM14, TNFRSF1B, KIAA0513, POLR1A, TIMM21, TDRD3, FNIP2, COX6C, CREB5, ADGRG1, ITPR2, COXFA4L3, DPYD, TSPO, SERPINH1, MLEC, NEU1, SPIN1, PHKG2, PAFAH1B1, CIITA, SHB, TP53INP1, ASGR2, MAF, ICAM2, TFE3, RFC2, ARHGAP24, OSGEP, C1orf159, S100A8, ZFP36L1, SPOP, RIPK2, NISCH, LIX1L, GPAT3, SEMA4A, CD209
Column: Table_3.xlsx-Clusters_4_3D_CC_MD-Unnamed_0

Paper: PMC12932485 (part 2 of 5)
